Paper: PMC7204321
Gene lists read by software from the paper's tables and supplementary files (Rummagene). Names were converted to human gene symbols, whatever the organism studied; row order is not kept.

Column: ECAM2020-9768414.nxml--Gene_name
Caption: 200 targets of T2DM, and 38 repeat important targets were obtained (as shown in **Table 3**)  The related targets' information of D-DPTGS2ACHENOS2PPARGGSK3BNOS3BCL2TNFJUNHMOX1CYP1A2VCAM1AHRINSRGSTM1MAPK1EGFIL6TP53PORSOD1GJA1IL1BCOL1A1IFNGMPONQO1PON1KDRCYCSGSTA1APPMAPK3LDLRCATHMGCRGSRXDH
Genes (38): ACHE AHR APP BCL2 CAT COL1A1 CYCS CYP1A2 EGF GJA1 GSK3B GSR GSTA1 GSTM1 HMGCR HMOX1 IFNG IL1B IL6 INSR JUN KDR LDLR MAPK1 MAPK3 MPO NOS2 NOS3 NQO1 PON1 POR PPARG PTGS2 SOD1 TNF TP53 VCAM1 XDH
